Gene lists read by software from the paper's tables and supplementary files (Rummagene). Names were converted to human gene symbols, whatever the organism studied; row order is not kept.

Genes (28): ABL1, ACTB, B2M, CASC3, CDKN1A, CDKN1B, EIF2B1, ELF1, GADD45A, GAPDH, GUSB, HPRT1, IPO8, MRPL19, PES1, PGK1, POLR2A, POP4, PPIA, PSMC4, RPL30, RPL37A, RPLP0, RPS17, TBP, TFRC, UBC, YWHAZ
Column: 12864_2024_Article_10922.nxml-Table_1-Human

Paper: PMC11515253
